Source: Rummagene, which extracts columns of genes from supplementary tables. Genes are given as human symbols even where the study used another organism, and not in the table's order.

Genes (17): COMMD8, FCGR1A, HSPB3, MDH1, MRPL9, MYO1G, NMUR1, RIPK1, SERPINB1, SERPINB9, SERPINE2, SNX3, SOCS3, SORL1, STK17A, TDRKH, UGP2
Column: animals-14-03585.nxml-Table_1-Gene_Acronym_2

Genes (17): ABCD2, AGPAT2, DNER, EDEM1, FNDC3B, IKZF2, LYRM1, PHGDH, PTPRJ, RORC, S100A11, SCAMP1, SGCB, SIRT3, TPM1, USPL1, YTHDC1
Column: animals-14-03585.nxml-Table_2-Acronym_2

Genes (7): CHUK, EEF2K, GALNT10, HERC3, SEC31B, SPATA16, ZP2
Column: animals-14-03585.nxml-Table_3-Gene_Acronym_2

Paper: PMC11672698
